Paper: PMC12235791
Gene lists read by software from the paper's tables and supplementary files (Rummagene). Names were converted to human gene symbols, whatever the organism studied; row order is not kept.

Column: 12864_2025_Article_11766.nxml-Table_3-Candidate_Gene
Genes (6): EFR3B, VMP1, UBE3D, PRR11, SLC4A1AP, REPS1

Column: 12864_2025_Article_11766.nxml-Table_4-Enrich_type
Genes (6): VMP1, PRR11, SLC4A1AP, REPS1, HP, UBE3D
